Paper: PMC9120474
Source: Rummagene, which extracts columns of genes from supplementary tables. Genes are given as human symbols even where the study used another organism, and not in the table's order.

Column: 41598_2022_12297_MOESM2_ESM.xlsx-Total_healthy-Unnamed_4
Caption: Supplementary Table 2
Genes (20): ZNF512, TMEM59, ANXA1, BTN1A1, AGER, CD109, PTPRG, PLIN2, LPO, CSN2, CSN1S1, DNAJB9, ANXA2, PIGR, CSN3, CNNM3, SORT1, SPP1, RUNX2, GP2

Column: 41598_2022_12297_MOESM2_ESM.xlsx-Total_NAS_positive-Unnamed_4
Caption: Supplementary Table 2
Genes (15): RPL7A, PIGR, BTN1A1, CD109, ACTB, CSN3, SPP1, DNAJB9, LPO, DDX5, CSN1S1, CSN2, GP2, SORT1, PLIN2

Column: 41598_2022_12297_MOESM2_ESM.xlsx-only__differential_NAS-positive-Unnamed_6
Caption: Supplementary Table 2
Genes (12): ACTB, RPL7A, CSN1S1, PIGR, DDX5, PLIN2, SPP1, LPO, GP2, CSN2, CD109, BTN1A1

Column: 41598_2022_12297_MOESM2_ESM.xlsx-only_healthy-Unnamed_4
Caption: Supplementary Table 2
Genes (17): CSN2, AGER, RUNX2, DNAJB9, PTPRG, ANXA2, CNNM3, SORT1, BTN1A1, ZNF512, CSN3, TMEM59, CSN1S1, LPO, GP2, PLIN2, ANXA1
